Gene lists read by software from the paper's tables and supplementary files (Rummagene). Names were converted to human gene symbols, whatever the organism studied; row order is not kept.

Genes (35): ALOX5AP, CCL5, AQP5, CHRNA3, CRP, CLCA1, DEFB1, CYP2E1, CYP3A5, CYP1A1, CTSS, DEFB4A, CD86, EDNRB, CD63, CSF2, CHRNA5, CFTR, CAT, BDKRB2, CHI3L1, EDN1, CDKN1A, BCL2, CD14, CTLA4, CYP1A2, CDC6, CD40, CCR2, CASP10, CYP2F1, CSF3, COL4A3, CYBA
Column: copd-7-607.pdf-1-ADRB2

Genes (21): IFNG, HCK, HMOX1, IL27, IL4R, GSTT1, GSTO2, HHIP, HTR4, IL2, IL4, CXCR2, CXCL8, IL1B, GSTP1, IL6, GSTO1, IL1RN, IL1A, IL5, IL10
Column: copd-7-607.pdf-2-GSTM1

Genes (10): PLAUR, PTGS2, OGG1, NR3C1, PDE4D, PTGDR, OR4X1, PPARG, PTEN, NQO1
Column: copd-7-607.pdf-3-NOS3

Genes (21): CFLAR, GPX1, FGB, FGG, CCL2, CASP8, GABPA, DNAJB1, CCL17, FGA, CXADR, HDAC5, FKBP4, DCN, CYP2D6, GSTM3, EDNRA, HSP90AA1, FLCN, HDAC2, FKBP5
Column: copd-7-607.pdf-6-AGER

Genes (20): THSD4, ORMDL3, HSPA1A, IL13RA2, RARRES2, SCGB1A1, JAK3, TLR6, HSPA1L, ITGB5, IL11, PTGES3, SOD1, HSPA8, TLR2, MRPL44, TBX21, KCND2, HSPA1B, MAP3K5
Column: copd-7-607.pdf-6-HSP90AB1

Genes (27): CYP3A5, CSF2, BCL2, CCL5, BDKRB2, CCR2, CYP2F1, CASP10, CRP, ALOX5AP, CAT, CD40, CSF3, ESR1, CDC6, CD86, CTSS, GCLC, COL4A3, EDNRB, FGF10, CDKN1A, CD63, CYBA, DEFB4A, CLCA1, FAM13A
Column: copd-7-607.pdf-6-A2M

Genes (25): CXCL8, HCK, IL27, IL13RA1, LEP, NAT2, LTA4H, MMP14, CXCR2, IL17F, MICB, HTR4, IL1A, IL5, KEAP1, MMP2, GSTCD, GSTO2, KCNMB1, IL12B, LEPR, NFKBIB, MMP3, GSTO1, IL2
Column: copd-7-607.pdf-6-GCLM

Genes (27): PPARG, TSLP, XRCC1, STAT1, VEGFA, TRPV4, STAT3, STIP1, TGFBR3, PTGDR, TNS1, OR4X1, TIMP1, PDE4D, SOX5, SMAD3, OGG1, SLC11A1, XRCC5, NR3C1, SIRT2, SMOC2, SFTPC, STAT6, SLC6A4, PTEN, SFTPA2
Column: copd-7-607.pdf-6-NQO1

Genes (15): MIA, EGLN2, IREB2, GSTO2, THSD4, AGER, CHRNA5, TNS1, CHRNA3, HHIP, PID1, FAM13A, HTR4, CYP2A6, GSTCD
Column: copd-7-607.pdf-9-RAB4B

Genes (43): HSP90AA1, FLCN, SCGB1A1, AGER, SOD1, RARRES2, GSTM3, GABPA, CASP8, FGB, GPX1, FKBP5, HSPA1A, HSPA1L, KCND2, IL11, EDNRA, TBX21, HDAC2, THSD4, CXADR, FKBP4, MRPL44, HSP90AB1, CFLAR, ORMDL3, CCL2, FGA, CYP1B1, TLR2, CYP2D6, DCN, MAP3K5, DNAJB1, JAK3, IL13RA2, HDAC5, COL6A5, HSPA8, FGG, HSPA1B, ITGB5, PTGES3
Column: copd-7-607.pdf-22-Symbol

Genes (136): IL5, FAM13A, SMOC2, BDKRB2, IL1A, KEAP1, CD14, TRPV4, SIRT2, GCLM, IFNG, SERPINE2, PPARG, FGF10, CLCA1, CYP2E1, MMP9, MSR1, PTGDR, IL1B, MMP1, EPHX1, IL27, PTEN, HCK, CSF2, LEPR, NQO1, STAT6, SOD2, BCL2, OR4X1, DEFB4A, NAT2, VDR, CFTR, TGFB1, ADRB2, STIP1, ADAM33, CAT, IL10, CD40, DEFB1, MICB, COL4A3, LTBP4, SOD3, PLAUR, CYP1A2, TGFBR3, XRCC5, VEGFA, GC, SERPINA1, SLC11A1, CHRNA5, STAT3, IL4, SFTPB, LTA4H, HTR4, TIMP2, CXCL8, CASP10, TSLP, IL13RA1, OGG1, MMP2, CCR2, CHI3L1, SOX5, GSTP1, CYBA, MMP3, TNF, STAT1, EDNRB, SFTPA2, TIMP1, TLR4, NFE2L2, PDE4D, CYP3A5, CRP, IREB2, NFKBIB, MMP14, CSF3, CTSS, GCLC, IL13, SFTPA1, HHIP, ESR1, KCNMB1, TBXA2R, MMP12, ELN, GSTO1, AQP5, CDC6, NR3C1, GSTO2, CTLA4, SFTPC, SLC6A4, NOS3, LEP, IL6, CD86, IL1RN, LTA, TNS1, GSTM1, SMAD3, IL12B, HMOX1, CD63, MBL2, ABCC1, IL2, XRCC1, CHRNA3, CYP1A1, ACE, EDN1, CYP2F1, SFTPD, IL4R, SERPINA3, IL17F, ALOX5AP, GSTT1, A2M, GSTCD
Column: copd-7-607.nxml--Symbol
Caption: **Table 2**  Susceptibility loci for chronic obstructive pulmonary disease (COPD) and related phenotypes identified by genome-wide association studiesCHRNA3rs1051730HHIPFAM13Ars1903003CHRNA5IREB2RAB4Brs2604894GSTO2TNS1GSTCDHTR4AGERTHSD4PID1ADAM19AGER-PPT2GPR126PTCH1INTS12NPNTMECOMZKSCAN3C10orf11MFAP2TGFB2- LYPLAL1HDAC4- FLJ43879RARBSPATA9- RHOBTB3ARMC2NCR3-AIF1LRP1CCDC38MMP15CFDP1KCNE2- LINC00310CDC123DLEU7TUSC3BICD1rs161976FTO

Genes (33): FAM13A, TNS1, LRP1, MECOM, CHRNA3, HTR4, MMP15, GSTO2, BICD1, ARMC2, TUSC3, IREB2, CCDC38, ZKSCAN3, THSD4, ADGRG6, INTS12, MFAP2, HHIP, NPNT, RARB, CHRNA5, DLEU7, CFDP1, PID1, ADAM19, CDC123, FTO, PTCH1, RAB4B, LRMDA, GSTCD, AGER
Column: copd-7-607.nxml--Gene

Paper: PMC3459654
